Paper: PMC11632983
Source: Rummagene, which extracts columns of genes from supplementary tables. Genes are given as human symbols even where the study used another organism, and not in the table's order.

Column: jcav15p6658s1.pdf-0-ID
Genes (18): STX11, LGI3, AGER, SH3GL3, PLAC9, ITLN2, ADH1B, FAM107A, FABP4, SPOCK2, C10orf67, FMO2, ACADL, CDO1, CA4, CAV1, TCF21, SGCG
